Paper: PMC13610287
Source: Rummagene, which extracts columns of genes from supplementary tables. Genes are given as human symbols even where the study used another organism, and not in the table's order.

Column: v1.xml-Table_2-Formulations_Factor
Genes (6): F2, F8, ATP5PF, F3, F7, F5
